Paper: PMC4021356
Gene lists read by software from the paper's tables and supplementary files (Rummagene). Names were converted to human gene symbols, whatever the organism studied; row order is not kept.

Column: supp_bio.20147559_Jones_Table_S10_Random_Sets_of_Genes.xls-Sheet2-Unnamed_1
Caption: Supplementary Material
Genes (7): OPN3, ATXN3, SOD2, ATG7, PRKN, ATM, OPN4

Column: supp_bio.20147559_Jones_Table_S10_Random_Sets_of_Genes.xls-Sheet2-Unnamed_2
Caption: Supplementary Material
Genes (11): SOD1, SNCA, PINK1, PARK7, OPN3, ATXN3, ULK1, PRKN, OPN4, SOD2, ATG7

Column: supp_bio.20147559_Jones_Table_S10_Random_Sets_of_Genes.xls-Sheet2-Unnamed_3
Caption: Supplementary Material
Genes (7): PARK7, SOD2, PRKN, ULK2, SOD1, SNCA, ULK1

Column: supp_bio.20147559_Jones_Table_S10_Random_Sets_of_Genes.xls-Sheet2-Unnamed_6
Caption: Supplementary Material
Genes (93): IFNA5, CX3CR1, BOLA2B, GATAD2A, PKNOX2, ALPG, FBXL8, EIF6, NAV1, PIERCE1, TAFA2, ACCSL, CHRAC1, AMBN, AGPS, ANKRD29, LIPH, HLA-DRA, AHDC1, SLC4A4, HLA-DQA1, TMEM41B, OR8A1, NSD2, IL5, KCNQ2, CUTC, IFIT1, GOLGA6L10, MIB1, HSFX2, FAM53B, INTS13, SLC35B3, PPME1, CTSL, MYBBP1A, CSDC2, BHLHE41, HPCAL4, SAT1, ELANE, XAGE5, EPS8L1, IL6, CIAPIN1, PLCH1, NEU1, HTR5A, DYNC1I2, STX4, ABCF3, SSBP4, CEACAM4, KCTD7, GBP3, NR2F6, HERC6, CCNI2, BCL2L1, PDPR, HOXA6, MED20, MAPK6, MTBP, FN1, ZFP57, INSIG2, ABCB7, CLEC1A, DEFB121, PRR23B, ENTPD6, NSG2, FNBP1, RCL1, ZNF571, ATP1B4, YWHAE, FUS, CDH4, ZNF329, GMPPA, AMOTL2, SIRT4, OR2AT4, CDHR5, SPATA7, CMTM8, DEPDC4, OR12D2, PIAS1, ZSWIM8

Column: supp_bio.20147559_Jones_Table_S10_Random_Sets_of_Genes.xls-Sheet2-Unnamed_7
Caption: Supplementary Material
Genes (94): HOXC10, GCGR, PON2, ZNF843, DNAAF11, NUDT13, OR4A15, MAGEA12, SLC22A31, PDHA2, LRRC40, SYNGR3, SLC38A2, SPATA1, CEP295, SLC27A2, MRPL53, DTX3, OVCA2, ATP5PF, RAB3A, TRPM4, APAF1, CCDC160, CLIC1, PDCD4, EBNA1BP2, ZACN, RNF39, RNF25, SERTAD2, KRT75, CYB5D2, TBCE, ZNF474, TXNRD3, CFB, SPG11, H2AC18, STX11, TK1, POTEB, MBNL1, NCR3, PPP6R1, LDHAL6B, KIAA1614, NT5C2, OTX1, UBE2L6, MED11, MTMR4, ESYT1, PLEKHH3, LIPT1, SH2B3, TNNT1, TARS1, SLC30A3, ZAR1, CPA2, ETFDH, HDAC9, TSPEAR, OR5L1, PRKCA, PLXNB1, IP6K1, MDM4, MB, OSMR, IDI1, KBTBD8, BICC1, OR52D1, VARS2, ARHGAP5, OPALIN, PPP1R10, UAP1, TENT2, OR8B8, ABLIM1, WSCD2, GDF3, FOXA3, DENND4C, CT45A1, CLDN16, DDR1, PKLR, ZNF835, PGM1, CCDC126

Column: supp_bio.20147559_Jones_Table_S10_Random_Sets_of_Genes.xls-Sheet2-Unnamed_8
Caption: Supplementary Material
Genes (98): SHC4, ETHE1, TUBB4A, ZNF629, POU5F1, ACP1, FZD3, VWA8, DPH7, JCAD, COX15, SYCE1L, ZNF625, KCNK6, NT5C1A, SYNDIG1, ZFYVE16, ZNF672, GIP, TGFB1, U2AF2, NPTX1, TIMM22, COL10A1, ZNF26, SP6, CPNE3, CETN2, IL24, MS4A5, CENATAC, DNA2, TBL3, RACGAP1, SLC25A51, SAMD10, ILF3, OR4F5, NLGN1, TBC1D9B, PPP2R2D, SAMM50, VPS54, NAP1L5, KIR3DL2, MOGS, RARS1, NCS1, PTPN2, FFAR1, TELO2, TRAK2, PIDD1, LARS1, SPTLC2, ARFGAP2, SCAMP4, FER1L6, MX1, FUNDC2, SMR3A, STAC2, CNTN1, SLC39A2, MIPOL1, KRT37, PNMA8A, ZC3H6, ZNF560, PARK7, ZNF474, SERINC1, S100A4, TMC5, HTR2C, GTPBP4, RCC2, MUC21, CDK12, SNRNP70, SLC7A11, AAAS, KRTAP5-9, PHLDA2, APCDD1L, LY6G6F, BUB1, PRR7, CATSPERG, TMEM59L, PSMG4, VWC2, FCER1G, OR8K5, SLC9A2, GPR160, ARRDC4, ZNF844
